Paper: PMC8099485
Source: Rummagene, which extracts columns of genes from supplementary tables. Genes are given as human symbols even where the study used another organism, and not in the table's order.

Column: main.nxml--Target_gene
Caption: PPARα, and β-actin were designed and provided by Shanghai Sangon Biotechnology (Shanghai, P.R. China; **Table 3**)  Primer sequences for qRT-PCRTRAF6R: ACTGGGGACAATTCACTAGAGCTRAF1TRAF2TRAF3TRAF4TRAF5TRAF7EZH1EZH2R: AATTCTGTTGTAAGGGCGACCmiR-429PPARαR: AGCCGAATAGTTCGCCGAAAGβ-actinR: CCAGTTGGTAACAATGCCATGT
Genes (9): TRAF2, TRAF1, TRAF7, EZH1, TRAF5, TRAF6, TRAF3, EZH2, TRAF4
